Gene lists read by software from the paper's tables and supplementary files (Rummagene). Names were converted to human gene symbols, whatever the organism studied; row order is not kept.

Genes (9): ABCG2 CDH1 GAPDH HMGCR KLF4 NANOG POU5F1 RPL7 SOX2
Column: 432_2024_5607_MOESM1_ESM.docx-1-Primers

Paper: PMC10902018
